Source: Rummagene, which extracts columns of genes from supplementary tables. Genes are given as human symbols even where the study used another organism, and not in the table's order.

Genes (30): IQCK, TTLL4, RCC1L, CNOT9, ATXN2L, MTCH2, APOBR, ELAVL4, ZNF646, C1QTNF4, SH2B1, ZC3H4, SNRPC, ADCY3, PGPEP1, NPC1, SPI1, BBS4, SFXN2, GTF3A, PLCD4, RMC1, VKORC1, TUFM, SULT1A2, ZNF668, SCARB2, SBK1, SLC39A8, IRS1
Column: v1.xml-Extended_Data_Table_3-Gene

Genes (20): SKOR1, SLC39A8, ZNF646, ADCY3, ZNF142, APOBR, BBS4, CCDC171, HSD17B12, BDNF, GBE1, DMXL2, MTCH2, TRIM66, POC5, STK36, NUP54, NPC1, GIPR, SH2B1
Column: v1.xml-Extended_Data_Table_4-Gene

Genes (6): BDNF, NLRC3, MC4R, ADCY9, GPRC5B, GP2
Column: v1.xml-Table_3-Nearest_gene

Paper: PMC4382211
